Gene lists read by software from the paper's tables and supplementary files (Rummagene). Names were converted to human gene symbols, whatever the organism studied; row order is not kept.

Genes (44): PCNX1, NIN, KRCC1, SLC5A12, KMT2C, SLC45A2, HTT, KDM5A, DDX11, NASP, MDGA2, HLA-B, UGGT1, PER3, MAP3K6, SMC2, USP8, MCM6, CPTP, ASTN2, ST8SIA5, IQGAP3, PAPPA, KDM4C, DCHS2, MTSS1, IL33, METTL3, SPPL2A, TXLNB, SYNE1, ATP11B, MAP9, TTBK2, CHD6, THBS1, POLR1A, SLC24A5, RSAD2, IPO8, COL6A3, EMCN, DICER1, TMEM52
Column: fgene-03-00092.nxml--Gene
Caption: Regression analyses yielded 29**5**  Candidate gene (N = 44) prioritization given a composite score of seven supportive functional and/or statistical categoriesHLA-BHTTMTSS1SLC5A12THBS1ATP11BCOL6A3DICER1GLTPD1MCM6MDGA2MLL3NINPAPPARSAD2ST8SIA5TXLNBUGGT1DCHS2DDX11EMCNIL33IPO8IQGAP3KDM4CKDM5AKRCC1METTL3POLR1ASLC24A5SLC45A2SMC2SPPL2ASYNE1TTBK2ASTN2CHD6MAP3K6MAP9NASPPCNXPER3TMEM52USP8

Paper: PMC3361011
